Paper: PMC4735061
Source: Rummagene, which extracts columns of genes from supplementary tables. Genes are given as human symbols even where the study used another organism, and not in the table's order.

Column: cti201539x1.xls-HLDA10_staining-Unnamed_4
Caption: Click here for additional data file
Genes (42): PDCD1LG2, HAVCR1, CD1C, CALR, FLT3, CLEC4A, IL1RAP, TIMD4, ULBP3, CD1A, KLRF1, CRLF2, PTPRCAP, LRRC32, TREM2, OLR1, CLEC4D, P2RX7, CLEC2D, CLEC7A, LILRA2, CLEC5A, PILRA, CD300C, AXL, FPR1, CD1B, FAT1, CLEC12A, VIM, HAVCR2, IL13RA2, CLEC9A, VTCN1, LILRA4, FPR2, CCR5, CD101, CLEC14A, CD302, IGSF6, TEK

Column: cti201539x1.xls-HLDA10_staining-Unnamed_5
Caption: Click here for additional data file
Genes (13): HAVCR2, HAVCR1, CLEC9A, CLEC4A, CLEC12A, CLEC7A, CD302, PDCD1LG2, LILRA4, CLEC4D, CCR5, FLT3, CD101
